Paper: PMC8543824 (part 2 of 2)
Gene lists read by software from the paper's tables and supplementary files (Rummagene). Names were converted to human gene symbols, whatever the organism studied; row order is not kept.

Column: 12859_2021_4400_MOESM2_ESM.csv--Table_S2_The_985_transcripts_that_correspond_to_the_719_consensus_genes
Caption: Cancer (COSMIC), which is a mutation catalogue with comprehensive mutation information curated from about 54**2**  Additional file 2. Table S2. 985 transcripts corresponding to the 719 genes
Genes (696): A1CF, ABI1, ABL1, ABL2, ACKR3, ACSL3, ACSL6, ACVR1, ACVR2A, AFF1, AFF3, AFF4, AKAP9, AKT1, AKT2, AKT3, ALDH2, ALK, AMER1, ANK1, APC, APOBEC3B, AR, ARAF, ARHGAP26, ARHGAP5, ARHGEF10, ARHGEF10L, ARHGEF12, ARID1A, ARID1B, ARID2, ARNT, ASPSCR1, ASXL1, ASXL2, ATF1, ATIC, ATM, ATP1A1, ATP2B3, ATR, ATRX, AXIN1, AXIN2, B2M, BAP1, BARD1, BAX, BAZ1A, BCL10, BCL11A, BCL11B, BCL2, BCL2L12, BCL3, BCL6, BCL7A, BCL9, BCL9L, BCLAF1, BCOR, BCORL1, BCR, BIRC3, BIRC6, BLM, BMP5, BMPR1A, BRAF, BRCA1, BRCA2, BRD3, BRD4, BRIP1, BTG1, BTK, BUB1B, CACNA1D, CALR, CAMTA1, CANT1, CARD11, CARS1, CASP3, CASP8, CASP9, CBFA2T3, CBFB, CBL, CBLB, CBLC, CCDC6, CCNB1IP1, CCNC, CCND1, CCND2, CCND3, CCNE1, CCR4, CCR7, CD209, CD274, CD28, CD74, CD79A, CD79B, CDC73, CDH1, CDH10, CDH11, CDH17, CDK12, CDK4, CDK6, CDKN1A, CDKN1B, CDKN2A, CDKN2C, CDX2, CEBPA, CEP43, CEP89, CHCHD7, CHD2, CHD4, CHEK2, CHIC2, CHST11, CIC, CIITA, CLIP1, CLP1, CLTC, CLTCL1, CNBD1, CNBP, CNOT3, CNTNAP2, CNTRL, COL1A1, COL2A1, COL3A1, COX6C, CPEB3, CREB1, CREB3L1, CREB3L2, CREBBP, CRLF2, CRNKL1, CRTC1, CRTC3, CSF1R, CSF3R, CSMD3, CTCF, CTNNA2, CTNNB1, CTNND1, CTNND2, CUL3, CUX1, CXCR4, CYLD, CYP2C8, CYSLTR2, DAXX, DCAF12L2, DCC, DCTN1, DDB2, DDIT3, DDR2, DDX10, DDX3X, DDX5, DDX6, DEK, DGCR8, DICER1, DNAJB1, DNM2, DNMT3A, DROSHA, EBF1, ECT2L, EED, EGFR, EIF1AX, EIF3E, EIF4A2, ELF3, ELF4, ELK4, ELL, ELN, EML4, EP300, EPAS1, EPHA3, EPHA7, EPS15, ERBB2, ERBB3, ERBB4, ERC1, ERCC2, ERCC3, ERCC4, ERCC5, ERG, ESR1, ETNK1, ETV1, ETV4, ETV5, ETV6, EWSR1, EXT1, EXT2, EZH2, EZR, FAM131B, FAM135B, FAM47C, FANCA, FANCC, FANCD2, FANCE, FANCF, FANCG, FAS, FAT1, FAT3, FAT4, FBLN2, FBXO11, FBXW7, FCGR2B, FCRL4, FEN1, FES, FEV, FGFR1, FGFR2, FGFR3, FGFR4, FH, FHIT, FIP1L1, FKBP9, FLCN, FLI1, FLNA, FLT3, FLT4, FNBP1, FOXA1, FOXL2, FOXO1, FOXO3, FOXO4, FOXP1, FOXR1, FSTL3, FUBP1, FUS, GAS7, GATA1, GATA2, GATA3, GLI1, GMPS, GNA11, GNAQ, GNAS, GOLGA5, GOPC, GPC3, GPC5, GPHN, GRIN2A, GRM3, H3-3A, H3-3B, H3C2, H4C9, HERPUD1, HEY1, HIF1A, HIP1, HLA-A, HLF, HMGA1, HMGA2, HNF1A, HNRNPA2B1, HOOK3, HOXA11, HOXA13, HOXA9, HOXC11, HOXC13, HOXD11, HOXD13, HRAS, HSP90AA1, HSP90AB1, ID3, IDH1, IDH2, IGF2BP2, IKBKB, IKZF1, IL2, IL21R, IL6ST, IL7R, IRF4, IRS4, ISX, ITGAV, ITK, JAK1, JAK2, JAK3, JAZF1, JUN, KAT6A, KAT6B, KAT7, KCNJ5, KDM5A, KDM5C, KDM6A, KDR, KDSR, KEAP1, KIAA1549, KIF5B, KIT, KLF4, KLF6, KLK2, KMT2A, KMT2C, KMT2D, KNSTRN, KRAS, KTN1, LARP4B, LASP1, LCK, LCP1, LEF1, LEPROTL1, LHFPL6, LIFR, LMNA, LMO1, LMO2, LPP, LRIG3, LRP1B, LSM14A, LYL1, LZTR1, MAF, MAFB, MALT1, MAML2, MAP2K1, MAP2K2, MAP2K4, MAP3K1, MAP3K13, MAPK1, MAX, MB21D2, MDM2, MDM4, MECOM, MED12, MEN1, MET, MGMT, MITF, MLF1, MLH1, MLLT1, MLLT10, MLLT11, MLLT3, MLLT6, MN1, MNX1, MPL, MRTFA, MSH2, MSH6, MSI2, MSN, MTCP1, MTOR, MUC1, MUC16, MUC4, MUTYH, MYB, MYC, MYCL, MYCN, MYD88, MYH11, MYH9, MYO5A, MYOD1, N4BP2, NAB2, NACA, NBEA, NBN, NCKIPSD, NCOA1, NCOA2, NCOA4, NCOR1, NCOR2, NDRG1, NF1, NF2, NFATC2, NFE2L2, NFIB, NFKB2, NFKBIE, NIN, NKX2-1, NONO, NOTCH1, NOTCH2, NPM1, NR4A3, NRAS, NRG1, NSD1, NSD2, NSD3, NT5C2, NTHL1, NTRK1, NTRK3, NUMA1, NUP214, NUP98, NUTM1, NUTM2A, NUTM2B, OLIG2, OMD, P2RY8, PABPC1, PAFAH1B2, PALB2, PAX3, PAX5, PAX7, PAX8, PBRM1, PBX1, PCBP1, PCM1, PDCD1LG2, PDE4DIP, PDGFB, PDGFRA, PDGFRB, PER1, PHF6, PHOX2B, PICALM, PIERCE2, PIK3CA, PIK3CB, PIK3R1, PIM1, PLAG1, PLCG1, PML, PMS1, PMS2, POLD1, POLE, POLG, POLQ, POT1, POU2AF1, POU5F1, PPARG, PPFIBP1, PPM1D, PPP2R1A, PPP6C, PRCC, PRDM1, PRDM16, PRDM2, PREX2, PRF1, PRKACA, PRKAR1A, PRKCB, PRPF40B, PRRX1, PSIP1, PTCH1, PTEN, PTK6, PTPN11, PTPN13, PTPN6, PTPRB, PTPRC, PTPRD, PTPRK, PTPRT, PWWP2A, QKI, RABEP1, RAC1, RAD17, RAD21, RAD51B, RAF1, RALGDS, RANBP2, RAP1GDS1, RARA, RB1, RBM10, RBM15, RECQL4, REL, RET, RFWD3, RGPD3, RGS7, RHOA, RHOH, RMI2, RNF213, RNF43, ROBO2, ROS1, RPL10, RPL22, RPL5, RPN1, RSPO2, RSPO3, RUNX1, RUNX1T1, S100A7, SALL4, SBDS, SDC4, SDHA, SDHAF2, SDHB, SDHC, SDHD, SET, SETBP1, SETD1B, SETD2, SF3B1, SFPQ, SFRP4, SGK1, SH2B3, SH3GL1, SIRPA, SIX1, SIX2, SKI, SLC34A2, SLC45A3, SMAD2, SMAD3, SMAD4, SMARCA4, SMARCB1, SMARCD1, SMARCE1, SMC1A, SMO, SND1, SOCS1, SOX2, SOX21, SPECC1, SPEN, SPOP, SRC, SRGAP3, SRSF2, SRSF3, SS18, SS18L1, SSX1, STAG1, STAG2, STAT3, STAT5B, STAT6, STIL, STK11, STRN, SUFU, SUZ12, SYK, TAF15, TAL1, TAL2, TBL1XR1, TBX3, TCEA1, TCF12, TCF3, TCF7L2, TCL1A, TEC, TENT5C, TERT, TET1, TET2, TFE3, TFEB, TFG, TFPT, TFRC, TGFBR2, THRAP3, TLX1, TLX3, TMEM127, TMPRSS2, TNC, TNFAIP3, TNFRSF14, TNFRSF17, TOP1, TP53, TP63, TPM3, TPM4, TPR, TRAF7, TRIM24, TRIM27, TRIM33, TRIP11, TRRAP, TSC1, TSC2, TSHR, UBR5, USP44, USP6, USP8, VAV1, VHL, VTI1A, WAS, WIF1, WNK2, WRN, WT1, WWTR1, XPA, XPC, XPO1, YWHAE, ZBTB16, ZCCHC8, ZEB1, ZFHX3, ZMYM3, ZNF331, ZNF384, ZNF429, ZNF479, ZNF521, ZNRF3, ZRSR2

Column: 12859_2021_4400_MOESM5_ESM.xlsx-GBM-Table_S5_The_top_genes_appeared_in_the_analysis_of_using_985_pathogenetic_transcripts_raw_germline_sequences_as_inputs
Caption: Additional file 5. Table S5. Top genes of the 985 pathogenetic germline transcripts
Genes (45): ABL1, ATM, ATRX, BCL9L, CDK12, CDKN2A, CIC, CIITA, CSMD3, DROSHA, EGFR, ERBB2, ERBB3, FAT1, FAT3, FBLN2, FKBP9, FOXA1, HEY1, HSP90AA1, IDH1, IDH2, KDR, KEAP1, KMT2C, KMT2D, MUC4, MYC, NCOR2, NF1, NOTCH1, PCM1, PTPRC, RAD51B, RB1, RGPD3, S100A7, SETBP1, STK11, TNC, TNFRSF17, TSHR, XPC, ZNF384, ZNF479

Column: 12859_2021_4400_MOESM5_ESM.xlsx-BRCA-Gene_Symbol
Caption: Additional file 5. Table S5. Top genes of the 985 pathogenetic germline transcripts
Genes (45): ACVR2A, AFF3, ALK, APC, ARID1A, ARID1B, ATR, BCL11B, BCL9L, BCORL1, CDH1, CHD2, CHD4, CNBD1, CTNNB1, DCAF12L2, DROSHA, FLT4, GATA3, HLA-A, KMT2C, KMT2D, KRAS, LCK, MAML2, MAP3K1, MNX1, MSH6, NRAS, PABPC1, PIK3CA, PIM1, PPP2R1A, PTCH1, RMI2, RNF213, RPL10, RUNX1, SETD1B, SETD2, TBX3, TFG, TGFBR2, TPR, USP8

Column: 12859_2021_4400_MOESM5_ESM.xlsx-COAD-Gene_Symbol
Caption: Additional file 5. Table S5. Top genes of the 985 pathogenetic germline transcripts
Genes (58): ACVR2A, AFF3, AMER1, APC, ARHGEF10, ATM, ATR, BCL9L, BCOR, BCR, BRAF, BRCA2, CASP9, CCND3, CHD2, CIITA, CNBD1, CNTNAP2, CRLF2, CUX1, DNMT3A, ERBB2, FAM47C, FANCE, FBXW7, FLT4, HOXC11, KRAS, LCK, LRP1B, MECOM, MNX1, MYCL, NCOR2, NIN, NOTCH1, NRAS, NUTM1, PABPC1, PCM1, PIERCE2, PMS1, PRDM2, PTEN, RALGDS, RECQL4, RMI2, RNF213, S100A7, SDHD, SETD1B, STIL, TAL1, TGFBR2, TNFRSF17, USP6, USP8, ZFHX3

Column: 12859_2021_4400_MOESM5_ESM.xlsx-KIRC-Gene_Symbol
Caption: Additional file 5. Table S5. Top genes of the 985 pathogenetic germline transcripts
Genes (49): ABL1, APC, AR, ARHGEF10L, ASXL1, ATM, BAP1, BCL2L12, BCL9L, BCLAF1, BRCA2, CDH1, CNTNAP2, CRLF2, EGFR, EP300, ERC1, FAT3, FLT4, GATA3, HMGA2, IDH1, IDH2, IKZF1, KMT2D, KRAS, LCK, MNX1, MUC4, NF2, NUMA1, PAFAH1B2, PAX7, PBRM1, PER1, PIERCE2, PIK3CA, PIK3R1, RNF213, RNF43, ROBO2, RPL10, SETBP1, STIL, TAL1, TNC, TP53, VHL, ZNF479

Column: 12859_2021_4400_MOESM5_ESM.xlsx-LUAD-Gene_Symbol
Caption: Additional file 5. Table S5. Top genes of the 985 pathogenetic germline transcripts
Genes (46): ALK, ANK1, ARHGEF10L, ATM, ATRX, BCL11B, CDKN2A, CEP89, CIC, CSMD3, CTNNA2, DROSHA, EGFR, ERBB2, ERBB3, FAT1, FKBP9, FLT4, HRAS, IDH1, IDH2, KEAP1, KRAS, LCK, LRP1B, MUC4, NACA, NUP98, NUTM1, PCM1, PIK3R1, PMS2, PPP2R1A, PRRX1, PTPRC, RET, RGPD3, RMI2, ROBO2, SETBP1, SPOP, STK11, TET2, TP53, TRIM24, XPC

Column: 12859_2021_4400_MOESM5_ESM.xlsx-PRAD-Gene_Symbol
Caption: Additional file 5. Table S5. Top genes of the 985 pathogenetic germline transcripts
Genes (51): ARHGEF10L, ASXL1, ATR, ATRX, CAMTA1, CDKN2A, CLIP1, CNTNAP2, DCAF12L2, DNMT3A, DROSHA, EGFR, EPHA7, FANCA, FANCD2, FCGR2B, FLT4, FOXA1, HLA-A, HRAS, IDH1, IDH2, IRS4, KDM6A, KEAP1, KRAS, LRP1B, MET, MUC16, MUC4, NBN, NCOR2, NF1, NOTCH1, PAFAH1B2, PIK3CA, PIK3R1, POLG, POT1, PTPRC, RGPD3, RPL10, SETBP1, SPOP, STK11, TLX1, TNC, TNFRSF17, TP53, TRIM24, TSHR

Column: 12859_2021_4400_MOESM5_ESM.xlsx-UCEC-Gene_Symbol
Caption: Additional file 5. Table S5. Top genes of the 985 pathogenetic germline transcripts
Genes (50): AR, ARID1A, BCL9L, BCOR, BCR, BIRC3, CDH1, CNBD1, CRLF2, CTCF, CTNNB1, DCAF12L2, FAM47C, FBXW7, FEN1, FIP1L1, FUS, GATA1, GATA3, GNAS, HEY1, HOXA9, IKZF1, JAK1, KMT2C, KMT2D, LCK, MSH6, NCOR2, NOTCH1, NSD1, PABPC1, PIK3CA, PIK3R1, POLE, PPP2R1A, PRRX1, PTEN, RNF213, RNF43, RPL22, RUNX1, SALL4, SDHB, TBX3, TFG, TGFBR2, TSHR, USP8, ZFHX3

Column: 12859_2021_4400_MOESM7_ESM.xlsx-GBM-Table_S7_The_top_genes_appeared_in_the_analysis_of_using_1970_pathogenetic_transcripts_raw_germline_sequences_as_inputs
Caption: ranked genes were considered as cancer relevant genes and were summarized in Additional files 4–**7**  Additional file 7. Table S7. Top genes of the 1970 pathogenetic germline transcripts
Genes (43): AFG3L2, ASAP3, ASTN2, BCL2L12, BCLAF1, BLM, BMF, BMP7, CCDC39, CCND3, CHRM3, CSDE1, DDB1, DPP4, EDIL3, FANCC, FANCE, FBXW7, FERRY3, GATA1, GPC5, HECA, ID3, INTS1, MEX3B, MSI2, MYO5A, NPM1, NRG1, OR1C1, PRPF40B, PSIP1, RAD51B, REL, RNF128, SLC12A4, SLC45A3, STT3A, TRAF7, UBR5, VPS35, XPO6, ZNF709

Column: 12859_2021_4400_MOESM7_ESM.xlsx-BRCA-Gene_Symbol
Caption: ranked genes were considered as cancer relevant genes and were summarized in Additional files 4–**7**  Additional file 7. Table S7. Top genes of the 1970 pathogenetic germline transcripts
Genes (48): ADAM23, ANK1, ANKRD17, ASTN2, CASP8, CCNE1, CELSR2, CPEB3, DCAF4L2, DGKI, DLG4, DOCK2, ERBB3, ESR1, FERRY3, FOXP1, FRYL, GPC5, LEF1, LIFR, LMAN2L, MGAT4D, NCOA4, NDRG1, NLGN1, NSD3, OSBPL8, PALB2, PICALM, PMS2, POU4F1, PPP2R1A, PRRX1, REL, RNF213, RPS24, RXFP3, SATB2, SDHAF2, SPATA31A3, SPATA31D1, SUV39H2, TCF3, TLK1, WNK3, XPO6, ZNF383, ZNF729

Column: 12859_2021_4400_MOESM7_ESM.xlsx-COAD-Gene_Symbol
Caption: ranked genes were considered as cancer relevant genes and were summarized in Additional files 4–**7**  Additional file 7. Table S7. Top genes of the 1970 pathogenetic germline transcripts
Genes (33): ACTR2, ANHX, ANK1, ARID2, BAHCC1, BCL7A, BMP7, CASP8, CCDC39, CCNB3, CLTC, CSF1R, CSTF2, CXCR4, FAM135B, FGFR3, IL1RAPL1, MAP2K4, MED14, MED25, MITF, MSH6, MUC5AC, MYH11, NUTM1, PHEX, SET, SPATA31A3, TCF3, TEX13A, TSC2, UBR5, ZNF729

Column: 12859_2021_4400_MOESM7_ESM.xlsx-KIRC-Gene_Symbol
Caption: ranked genes were considered as cancer relevant genes and were summarized in Additional files 4–**7**  Additional file 7. Table S7. Top genes of the 1970 pathogenetic germline transcripts
Genes (53): ABHD13, ANHX, ANK1, ATP9A, ATRX, AXIN2, BAHCC1, BLM, CASP8, CASP9, CCNB3, CHCHD7, CPEB3, CSDE1, CSTF2, DCUN1D1, DNM2, EIF5A, ERC1, FBXW7, HEY1, IQSEC2, KNSTRN, LRFN5, MGAT4D, MLF1, MLLT10, MSH6, MUC1, MUC16, MUC22, NOTCH1, PDE4DIP, PHEX, PINLYP, PLS3, PMS2, PNLIP, RACGAP1, RPIA, S100A7, SLC32A1, SPATA31A3, SPATA31D1, SRSF3, TCF12, TEX13A, TEX36, TP53, TSPAN14, TUBB4A, ZC3H12B, ZNF729

Column: 12859_2021_4400_MOESM7_ESM.xlsx-LUAD-Gene_Symbol
Caption: ranked genes were considered as cancer relevant genes and were summarized in Additional files 4–**7**  Additional file 7. Table S7. Top genes of the 1970 pathogenetic germline transcripts
Genes (60): AFG3L2, ANO3, BCL9, BCLAF1, BMF, BRCC3, CASP8, CCND3, CCNE1, CHEK2, CHRM3, CLIP1, DDB1, DEK, DICER1, DIP2B, DPP4, EIF3K, EIF5A, ELF4, ERC1, FAM135B, FBXW7, FERRY3, FUNDC1, GJA8, GRM4, H3C12, ID3, IQSEC2, KIAA1549, L1CAM, LIN7B, LYL1, MAP2K2, MSANTD4, MYCBP2, NLRP10, NPM1, NRG1, NUTM1, PDE4DIP, PHEX, PMS2, POLE, PRPF19, PSIP1, REL, RFC2, RPIA, SLC8A1, SMARCE1, TAOK1, TDRD1, TET1, TSPAN14, UFL1, VAV1, ZNF483, ZNF709

Column: 12859_2021_4400_MOESM7_ESM.xlsx-PRAD-Gene_Symbol
Caption: ranked genes were considered as cancer relevant genes and were summarized in Additional files 4–**7**  Additional file 7. Table S7. Top genes of the 1970 pathogenetic germline transcripts
Genes (58): ALDH2, ARNT, ASPSCR1, ASTN2, ATF1, BLM, BMP7, CAMSAP1, CCDC144A, CCR7, CREB3L1, CSMD3, CTNND2, DEK, DPP4, EDIL3, EIF4A2, EIF5A, ENO4, EP300, ETV6, FERRY3, FUS, GPC5, GSPT2, HOXA9, ID3, KIAA1549, LIN7B, MAFB, MEX3B, MITF, MLH1, MYCBP2, NFE2L2, NR4A3, NRG1, PHEX, PHKA2, PICALM, PLS3, PRDM2, PRPF40B, RAD51B, RB1, RCOR2, REL, RFC2, RPIA, SLC12A4, TRAF7, TSC1, TSC2, UFL1, VPS35, WWC3, XPO6, ZNF322

Column: 12859_2021_4400_MOESM7_ESM.xlsx-UCEC-Gene_Symbol
Caption: ranked genes were considered as cancer relevant genes and were summarized in Additional files 4–**7**  Additional file 7. Table S7. Top genes of the 1970 pathogenetic germline transcripts
Genes (49): ADGRB2, ANKRD17, ASTN2, CASP8, CCNE1, CCR7, CELSR2, CHRM3, CXXC1, DCX, DNAJC6, DOCK2, ERBB3, ESR1, FAM135B, FANCE, FRYL, GPC5, HMGA2, KCNC2, LMAN2L, MED12, MED14, MINDY3, NDRG1, NDST4, NRG1, NSD3, PAX3, PAX5, PDGFRA, PIAS1, PICALM, PMS2, PRRX1, PTPRD, RXFP3, SATB2, SDHAF2, SMAD3, SMARCA1, TCF3, TEX13A, TUBB4A, USP32, WDR26, XPO6, ZNF383, ZNF729
